Paper: PMC7691442 (part 2 of 2)
Gene lists read by software from the paper's tables and supplementary files (Rummagene). Names were converted to human gene symbols, whatever the organism studied; row order is not kept.

Column: mmc3.xlsx-Supplementary_table_2_All_cells-gene
Caption: a combination of canonical markers such as CD68, MARCO, and MSR1, etc. (Figure 3D; **Table S2**)  Table S2. Genes Enriched in Different Cellular Clusters from SSc ILD Lungs, Related to Figure 3
Genes (1290): A1BG, A2M, ABHD2, ABL2, ACP5, ACSL1, ACSL4, ACTA2, ACTB, ACTG1, ACTN1, ACTN4, ACTR2, ACTR3, ADA2, ADAMTS1, ADAMTS4, ADAMTS9, ADGRE5, ADI1, ADIRF, ADM, AEBP1, AGR2, AGR3, AHNAK, AIF1, AKAP12, AKAP13, AKAP9, AKR1A1, AKR1C1, ALAS1, ALCAM, ALDH1A1, ALDOA, ALOX5AP, ANAPC16, ANKRD10, ANKRD37, ANXA1, ANXA5, ANXA6, AOC3, AP1S2, AP2M1, AP2S1, APLP2, APOC1, APOE, APOLD1, APP, AQP3, AQP5, AREG, ARF4, ARF6, ARGLU1, ARHGAP18, ARHGDIB, ARID5A, ARID5B, ARL2, ARL6IP1, ARPC1A, ARPC1B, ARPC2, ARPC3, ARPC4, ARPC5, ARPC5L, ARRB2, ARRDC3, ARSA, ASAH1, ATF3, ATF4, ATOX1, ATP1A1, ATP1B1, ATP1B3, ATP2A2, ATP5F1A, ATP5F1B, ATP5F1E, ATP5IF1, ATP5MC2, ATP5MC3, ATP5ME, ATP5MF, ATP5MG, ATP5MJ, ATP6AP1, ATP6AP2, ATP6V0B, ATP6V0D1, ATP6V0E1, ATP6V1B2, ATP6V1F, AVPI1, AXL, AZIN1, B2M, B3GNT5, BAG3, BASP1, BATF, BAX, BBLN, BCAM, BCAP31, BCAS2, BCL2A1, BEX3, BGN, BHLHE40, BID, BIRC3, BLOC1S1, BLVRB, BNIP3L, BPIFB1, BRD2, BRI3, BSG, BTF3, BTG1, BTG2, BZW1, C11orf96, C12orf57, C16orf89, C19orf33, C1QA, C1QB, C1QBP, C1QC, C1QTNF1, C1R, C1S, C1orf162, C3, C5AR1, CACYBP, CALD1, CALM1, CALM2, CALM3, CALR, CALU, CAP1, CAPG, CAPS, CAPZA1, CAPZA2, CAV1, CAV2, CAVIN1, CAVIN3, CBX3, CCDC107, CCDC85B, CCL18, CCL2, CCL20, CCL3, CCL4, CCL5, CCN1, CCN2, CCND1, CCNI, CCNL1, CCR7, CCT2, CCT3, CCT7, CD14, CD151, CD163, CD164, CD2, CD24, CD27, CD37, CD3D, CD3E, CD44, CD46, CD48, CD52, CD53, CD55, CD59, CD63, CD68, CD69, CD7, CD74, CD79A, CD81, CD82, CD83, CD9, CD99, CDC37, CDC42, CDC42EP4, CDC42SE2, CDKN1A, CEACAM6, CEBPB, CEBPD, CETN2, CFH, CFL1, CHCHD10, CHCHD5, CHIC2, CHMP1B, CHN1, CHORDC1, CIB1, CIMAP1B, CIRBP, CITED2, CKB, CKLF, CKS2, CLDN3, CLDN4, CLDN7, CLIC1, CLIC4, CLK1, CLTB, CLU, CMPK1, CMTM6, CNBP, CNN3, CNOT6L, CNPY3, COA3, COL18A1, COL1A2, COL4A1, COL4A2, COL6A1, COL6A2, COMMD6, COMT, COPE, COQ10B, CORO1A, CORO1C, COTL1, COX17, COX4I1, COX4I2, COX5A, COX5B, COX6B1, COX7A1, COX7B, COX7C, COX8A, COXFA4, COXFA4L2, COXFA4L3, CPA3, CPE, CPM, CREB3L2, CREG1, CRELD2, CREM, CRIP1, CRIP2, CRISPLD2, CRYAB, CSNK1A1, CSRNP1, CSRP1, CSRP2, CST3, CSTA, CSTB, CTSA, CTSB, CTSC, CTSD, CTSH, CTSL, CTSS, CTSZ, CTTN, CXCL1, CXCL16, CXCL17, CXCL3, CXCR4, CYB5A, CYB5R3, CYBA, CYBB, CYCS, CYP27A1, CYP2B6, CYP4B1, CYRIB, CYSTM1, CYTIP, DAB2, DAZAP2, DBI, DBNDD2, DCN, DDIT4, DDX17, DDX18, DDX21, DDX24, DDX5, DEPP1, DERL3, DHCR24, DMKN, DNAJA1, DNAJB1, DNAJB4, DNAJB6, DNAJB9, DNPH1, DOK2, DPP7, DPY30, DRAP1, DSTN, DUSP1, DUSP10, DUSP2, DUSP23, DUSP5, DYNC1I2, DYNLL1, DYNLT1, EBF1, EDNRB, EEF1A1, EEF1B2, EEF1D, EEF2, EFHD2, EFNA1, EGFL6, EGR1, EHD2, EID1, EIF1, EIF1AX, EIF1B, EIF2S3, EIF3D, EIF3E, EIF3F, EIF3H, EIF3I, EIF3J, EIF3L, EIF4A2, EIF4A3, EIF4G2, EIF4H, EIF5A, EIF5B, ELF1, ELF3, ELL2, ELOB, ELOC, EMP1, EMP2, EMP3, ENG, ENO1, EPAS1, EPCAM, EPHX1, EPS8, EREG, ERGIC3, ERLEC1, ERN1, ERRFI1, ETS2, EVL, EZR, FABP5, FAM177A1, FAU, FBL, FBLIM1, FBLN1, FBP1, FCER1G, FCGR1A, FCGR2A, FCGR3A, FCGRT, FCRL5, FERMT2, FERMT3, FGR, FHL1, FHL2, FILIP1L, FKBP11, FKBP1A, FKBP2, FLNA, FNBP1, FNIP2, FOLR1, FOS, FOSB, FOSL2, FOXO3, FOXP1, FPR1, FRZB, FSTL1, FSTL3, FTH1, FTL, FUS, FXYD3, FXYD5, G0S2, G3BP1, GABARAP, GABARAPL2, GADD45A, GADD45B, GAPDH, GAS6, GATA2, GCA, GCHFR, GDF15, GEM, GJA4, GK, GLIPR2, GLRX, GLUL, GMFG, GNA15, GNAI2, GNG11, GNG5, GNG7, GPBP1, GPNMB, GPR183, GPRC5A, GPSM3, GPX1, GPX3, GPX4, GRB2, GRINA, GRN, GSN, GSTA1, GSTO1, GSTP1, GUSB, H1-10, H1-2, H2AJ, H2AZ1, H3-3B, HCST, HDC, HERPUD1, HES1, HES4, HEXA, HEXB, HIF1A, HIGD1B, HINT1, HLA-A, HLA-B, HLA-C, HLA-DMA, HLA-DMB, HLA-DPA1, HLA-DPB1, HLA-DQA1, HLA-DQB1, HLA-DRA, HLA-DRB1, HLA-DRB5, HLA-E, HMGA1, HMGB1, HMGB2, HMGN1, HMGN3, HMOX1, HNMT, HNRNPA0, HNRNPA1, HNRNPA2B1, HNRNPA3, HNRNPAB, HNRNPC, HNRNPD, HNRNPDL, HNRNPH1, HNRNPH3, HNRNPK, HNRNPM, HNRNPR, HNRNPU, HOPX, HPGD, HPGDS, HSBP1, HSP90AA1, HSP90AB1, HSPA1A, HSPA1B, HSPA5, HSPA6, HSPA8, HSPB1, HSPD1, HSPE1, HSPH1, HYPK, ICAM1, ICAM3, ID1, ID2, ID3, ID4, IER3, IER5, IFI27, IFI27L2, IFI6, IFITM1, IFITM2, IFITM3, IFNGR2, IFRD1, IFT57, IGFBP2, IGFBP4, IGFBP5, IGFBP7, IGSF6, IK, IL1B, IL1R1, IL1RN, IL2RG, IL32, IL33R, IL6, IL6ST, IL7R, ILF2, IMPDH2, INSIG1, IQGAP1, IRF1, IRF8, ISG15, ISG20, ISYNA1, ITGAX, ITGB1, ITGB2, ITM2A, ITM2B, ITM2C, JCHAIN, JSRP1, JUN, JUNB, JUND, KCNE4, KDELR2, KIAA0040, KIT, KLF13, KLF2, KLF4, KLF5, KLF6, KLF9, KLK11, KLRB1, KRT10, KRT18, KRT19, KRT7, KRT8, KTN1, LAIR1, LAMP1, LAMP2, LAMTOR2, LAMTOR4, LAP3, LAPTM4A, LAPTM5, LBH, LCN2, LDHA, LDHB, LEPROT, LGALS1, LGALS3, LGALS3BP, LGALS9, LGI4, LGMN, LHFPL6, LILRB4, LIMA1, LIMD2, LIMS1, LIPA, LITAF, LMNA, LMO4, LMO7, LPP, LRPAP1, LRRFIP1, LSP1, LSR, LST1, LTA4H, LTB, LTC4S, LUM, LY6E, LY86, LY9, LY96, LYZ, M6PR, MACROH2A1, MAFB, MAFF, MAGED2, MALL, MANF, MAP1B, MAP1LC3A, MAP1LC3B, MAP2K1, MAP3K20, MAP3K8, MARCKSL1, MARCO, MAT2A, MCAM, MCL1, MDK, MEF2C, MEI1, MFAP4, MFGE8, MFSD1, MGAT1, MGP, MGST1, MGST3, MIF, MMP19, MMP2, MMP7, MOB1A, MORF4L1, MORF4L2, MPP1, MPZL2, MRC1, MRFAP1, MRPL14, MRPL32, MRPL57, MS4A1, MS4A2, MS4A4A, MS4A6A, MS4A7, MSN, MSR1, MT-CO2, MT-CO3, MT-ND1, MT-ND3, MT1A, MT1E, MT1M, MT1X, MT2A, MTCH1, MTHFD2, MUC1, MUC4, MXD1, MYADM, MYC, MYH11, MYH9, MYL12A, MYL12B, MYL6, MYL9, MYLIP, MYLK, MZB1, NACA, NAMPT, NAP1L1, NAPSA, NBL1, NCOA7, NCOR2, NDRG1, NDRG2, NDUFA3, NDUFB2, NDUFB9, NDUFC1, NDUFS7, NECTIN2, NEDD4L, NEDD9, NFIB, NFKBIA, NFKBIZ, NHP2, NICOL1, NINJ1, NLRP3, NME1, NNMT, NOP10, NOP53, NOP56, NOTCH3, NPC2, NPDC1, NPM1, NR2F2, NR4A1, NR4A2, NUCB1, NUCB2, NUCKS1, NUCLEOLIN, NUDC, NUDT4, OAT, OAZ1, OAZ2, OCIAD2, OLR1, OSTF1, PA2G4, PABPC1, PABPC4, PAIP2B, PCBD1, PCNP, PCOLCE, PDCD5, PDE4B, PDGFRB, PDIA3, PDK4, PDLIM1, PDLIM3, PDLIM4, PDLIM7, PDXK, PEBP1, PELI1, PERP, PFDN2, PFDN5, PFN1, PGD, PGK1, PGLS, PHLDA1, PHLDA2, PIGR, PIM2, PIM3, PKIG, PKM, PLAAT3, PLAAT4, PLAC9, PLAUR, PLD3, PLEK, PLEKHB2, PLIN2, PLPP2, PLPP3, PLPP5, PLSCR1, PLXNB2, PMAIP1, PMP22, PNISR, PNKD, PNRC1, PNRC2, POLR2I, POU2AF1, PPA1, PPDPF, PPIA, PPIB, PPIC, PPIF, PPP1CA, PPP1CB, PPP1CC, PPP1R12A, PPP1R14A, PPP1R15A, PPP2R1A, PPP3CA, PPT1, PRDM1, PRDX1, PRDX2, PRDX4, PRDX5, PRDX6, PRKAR1A, PRMT1, PRR13, PRSS22, PRSS23, PSAP, PSENEN, PSMA2, PSMA7, PSMB5, PSMC3, PSMD8, PTEN, PTGDS, PTGES3, PTMA, PTMS, PTP4A1, PTP4A3, PTPN6, PTPRC, PTPRCAP, PYCARD, PYURF, RAB11A, RAB11FIP1, RAB13, RAB20, RAB30, RAB31, RAB34, RAB5C, RAB7A, RAC1, RAC2, RACK1, RALA, RAN, RANBP1, RAPGEF1, RARRES2, RASGEF1B, RBM3, RBM39, RBM8A, RBMS1, RBMX, RBPJ, RBPMS, RCN1, RDX, REL, REXO2, RGCC, RGS1, RGS10, RGS13, RGS16, RGS2, RHBDD2, RHOA, RHOB, RHOC, RHOG, RHOH, RILPL2, RNASE1, RNASEK, RNASET2, RND3, RNF13, RNF130, RNF144B, RNF145, RNF149, RNH1, ROMO1, RPL10, RPL10A, RPL11, RPL12, RPL13, RPL13A, RPL14, RPL15, RPL17, RPL18, RPL18A, RPL19, RPL21, RPL22, RPL22L1, RPL23, RPL23A, RPL24, RPL26, RPL27, RPL27A, RPL28, RPL29, RPL3, RPL30, RPL31, RPL32, RPL34, RPL35, RPL35A, RPL36, RPL36A, RPL36AL, RPL37, RPL37A, RPL38, RPL39, RPL4, RPL41, RPL5, RPL6, RPL7, RPL7A, RPL8, RPL9, RPLP0, RPLP1, RPLP2, RPS10, RPS11, RPS12, RPS13, RPS14, RPS15, RPS15A, RPS16, RPS17, RPS18, RPS19, RPS2, RPS20, RPS21, RPS23, RPS25, RPS27, RPS27A, RPS28, RPS29, RPS3, RPS3A, RPS4X, RPS5, RPS6, RPS7, RPS8, RPS9, RPSA, RRAD, RSL1D1, RSL24D1, RSRC2, RTN4, RWDD1, S100A10, S100A11, S100A13, S100A14, S100A16, S100A4, S100A6, S100A8, S100A9, S100P, SAA1, SAA2, SAMHD1, SAMSN1, SARAF, SAT1, SBDS, SCGB1A1, SCGB3A1, SCGB3A2, SDC2, SDC4, SDCBP, SDF2L1, SEC11C, SEC61G, SEC62, SELENBP1, SELENOK, SELENOM, SELENOP, SELENOS, SELENOT, SELENOW, SERBP1, SERF2, SERPINA1, SERPINB1, SERPINB9, SERPINE1, SERPINF1, SERPING1, SERPINH1, SERTAD1, SET, SFN, SFPQ, SFT2D1, SFTA2, SFTPA1, SFTPA2, SFTPB, SFTPC, SGK1, SGMS2, SH3BGRL, SH3BGRL3, SKP1, SLAMF7, SLC11A1, SLC16A10, SLC16A3, SLC25A3, SLC25A4, SLC25A5, SLC25A6, SLC2A3, SLC34A2, SLC38A2, SLC39A1, SLC3A2, SLC44A4, SLC7A5, SLIT3, SLPI, SMAP2, SMDT1, SMIM14, SMIM22, SMIM3, SMOC2, SMS, SNRPB, SNRPD1, SNU13, SNX10, SOAT1, SOCS1, SOCS3, SOD1, SOD2, SOD3, SON, SOX4, SP100, SPAG4, SPARC, SPARCL1, SPCS3, SPG21, SPI1, SPINT1, SPINT2, SPP1, SPRY1, SPTBN1, SPTSSA, SQOR, SQSTM1, SRGN, SRI, SRM, SRP14, SRRM1, SRSF11, SRSF2, SRSF3, SRSF5, SRSF7, SSR3, SSR4, SSTR2, STAT3, STIP1, STK17A, STK17B, STOM, STRAP, STXBP2, SUB1, SUMO1, SYAP1, SYNGR2, SYPL1, TACC1, TACSTD2, TAGLN, TAGLN2, TALDO1, TAPBP, TAX1BP3, TCEA1, TCEAL4, TCEAL9, TCF21, TCF25, TCF4, TCIM, TCIRG1, TCP1, TERF2IP, TFF3, TFPI, TFRC, TGFB1, TGFB1I1, TGFBI, TGM2, THBD, THBS1, THY1, TIFA, TIMM8B, TIMP1, TIMP3, TINAGL1, TLN1, TM4SF1, TMC5, TMEM160, TMEM176A, TMEM176B, TMEM45A, TMEM59, TMSB10, TMSB4X, TNFAIP3, TNFRSF12A, TNFRSF13C, TNFRSF17, TNFRSF18, TNFRSF1A, TOB1, TOMM7, TOR3A, TP53INP1, TPD52, TPM1, TPM2, TPM3, TPM4, TPP1, TPPP3, TPSAB1, TPSB2, TPT1, TRA2B, TRAPPC1, TREM1, TREM2, TRIB1, TSC22D1, TSC22D3, TSPAN1, TSPAN13, TSPAN3, TSPAN4, TSPAN8, TSPO, TSPYL2, TSTD1, TUBA1A, TUBA1B, TUBA4A, TUBB, TUBB4B, TUBB6, TWF2, TXN, TXNDC11, TXNDC15, TXNDC17, TXNIP, TYMP, TYROBP, UBA52, UBB, UBC, UBE2D1, UBE2D3, UBE2L6, UBE2N, UCP2, UFC1, UGCG, UGDH, UPF2, UPP1, UQCR10, UQCR11, UQCRB, UQCRH, UQCRQ, VAMP2, VAMP5, VAMP8, VASN, VASP, VDAC1, VIM, VMP1, VSIG4, VWA5A, WDR1, WDR83OS, WFDC2, WTAP, XBP1, XRCC5, YBX1, YBX3, YPEL5, YWHAE, YWHAG, YWHAQ, YWHAZ, ZBTB16, ZEB2, ZFAND2A, ZFAND5, ZFHX3, ZFP36, ZFP36L1, ZFP36L2, ZNF331, ZNF706
